Gene lists read by software from the paper's tables and supplementary files (Rummagene). Names were converted to human gene symbols, whatever the organism studied; row order is not kept.

Genes (29): ASXL1, BCOR, CALR, CBL, CSF3R, ETV6, EZH2, FLT3, GATA2, IDH1, IDH2, IKZF1, JAK3, KIT, KRAS, MPL, NF1, NRAS, PHF6, PTPN11, RUNX1, SETBP1, SF3B1, SRSF2, STAG2, TET2, U2AF1, WT1, ZRSR2
Column: 41597_2025_Article_6284.nxml-Table_2-Number_of_Real_Non-CML_Cases

Paper: PMC12630706
